Paper: PMC8748718
Gene lists read by software from the paper's tables and supplementary files (Rummagene). Names were converted to human gene symbols, whatever the organism studied; row order is not kept.

Column: 41598_2021_Article_4267.nxml--Unnamed_0
Caption: TDP-43 (45 kDa), C9orf72 (50 kDa), p62/sequestosome-**1**  Calpains and caspases involved in the proteolysis of proteins codified by genes linked to ALSTDP-43C9orf72p62/sequestosome-1Matrin-3VCPFUSSOD1Profilin-1
Genes (5): C9orf72 FUS SOD1 TARDBP VCP
